Paper: PMC8687024
Source: Rummagene, which extracts columns of genes from supplementary tables. Genes are given as human symbols even where the study used another organism, and not in the table's order.

Column: JPBS-13-1418.nxml--Cytokine
Caption: **Table 4**  Comparison of cytokine level in virus-positive and negative patientsIL-1βIL-2IL-4IL-6MCP-1TNF-alpha
Genes (5): CCL2 IL2 IL4 IL6 TNF
